Paper: PMC11101872 (part 1 of 5)
Source: Rummagene, which extracts columns of genes from supplementary tables. Genes are given as human symbols even where the study used another organism, and not in the table's order.

Column: mmc1.xlsx-GTEx_DEA-Supplementary_Table_2
Genes (1055): ABCA1, ABHD4, ABHD5, ABTB2, ACAP1, ACAT2, ACKR1, ACKR3, ACOT4, ACP5, ACSM1, ACSM3, ACTC1, ACTG2, ACTN2, ACVR2B, ADA2, ADAM11, ADAM21, ADAM8, ADAMTS1, ADAMTS4, ADAMTS5, ADAMTS9, ADGRB1, ADGRE2, ADGRF4, ADGRG1, ADGRG3, ADGRL4, ADGRV1, ADM, ADORA2A, AEN, AFAP1L1, AGAP2, AHI1, AJAP1, AKAP12, AKNAD1, AKR7A3, AKR7L, ALG13, ALKAL2, AMH, ANGPT2, ANKEF1, ANKRD37, ANO10, ANO9, ANOS1, ANTXR2, ANXA8, APOLD1, AR, ARAP2, ARC, AREG, ARFGAP1, ARHGAP15, ARHGAP24, ARHGAP26, ARHGAP28, ARHGAP32, ARHGAP6, ARHGDIA, ARHGDIG, ARHGEF26, ARHGEF37, ARHGEF39, ARID5A, ARK2C, ARL4C, ARL5B, ARTN, ASB2, ASB6, ASB9, ASGR1, ASIC1, ASPG, ASPHD2, ASPNAT, ASRGL1, ATAD3B, ATF3, ATF5, ATP1B3, ATP2B2, ATP2B3, ATP6V1G2, ATP8A2, ATP8B4, AVPI1, B3GNT8, B4GALNT1, B4GALNT4, B4GALT2, BACH2, BANP, BATF3, BBS12, BCL2, BCL2L15, BCL6B, BCO2, BDKRB2, BEGAIN, BEX5, BHLHE40, BIRC5, BMF, BRSK2, BST1, BTG2, C11orf52, C11orf96, C17orf100, C17orf107, C1QTNF12, C1orf116, C1orf159, C2orf66, C5orf58, C9orf72, CA2, CA8, CACNA1A, CACNA2D2, CACNB4, CADM3, CAMK2N2, CAND2, CAP2, CAPN15, CAPS, CARD11, CARMIL2, CASTOR2, CAV2, CBARP, CCDC107, CCDC71L, CCDC85B, CCDC89, CCL2, CCL21, CCL23, CCL3, CCL4, CCL4L2, CCL8, CCM2, CCN1, CCN2, CCN5, CCNH, CCNL1, CD101, CD14, CD180, CD200, CD209, CD247, CD3E, CD52, CD69, CD7, CD72, CD83, CD96, CDC14C, CDC37, CDC42EP2, CDC50B, CDC7, CDCA3, CDHR3, CDHR5, CDK17, CDK5R1, CDKN1A, CDO1, CDT1, CEBPD, CEMIP, CEMIP2, CENPH, CERS1, CES1, CH25H, CHD1, CHDH, CHI3L2, CHLSN, CHMP4C, CHSY1, CIART, CIDEB, CIMIP2B, CIT, CKS2, CLCF1, CLCN2, CLCN4, CLDN11, CLDN23, CLDN5, CLEC10A, CLEC5A, CLK1, CMKLR2, CMYA5, CNIH2, CNN1, COL3A1, COQ8A, CORO2B, COX20, COXFA4L2, CP, CPLX1, CPLX3, CPM, CRABP2, CRACDL, CREB3, CREB3L3, CREG1, CREM, CRHBP, CRY2, CSF3R, CSGALNACT1, CSRNP1, CST7, CTAGE4, CTH, CXCL1, CXCL2, CXCL8, CYB5A, CYB5R1, CYCS, CYGB, CYP11B1, CYP19A1, CYP21A2, CYP2U1, CYP51A1, CYSLTR2, CYTL1, DACT3, DAZAP1, DBF4, DDIAS, DDIT4L, DDR1, DDX21, DDX39A, DEF6, DES, DGAT2, DIO2, DIPK2B, DLC1, DLK1, DLL1, DLL4, DNAH17, DNAJB9, DNAJC22, DNAJC5G, DOC2B, DOK7, DPYD, DSC2, DSG2, DSP, DTL, DUS1L, DUS3L, DUSP1, DUSP2, DUSP23, DUSP26, DUSP5, DUSP6, DUSP8, DXO, DYNLRB2, EBPL, ECHDC3, ECSCR, EEF1AKMT4, EFCAB10, EFHD2, EGFL7, EGLN3, EGR1, EGR2, EGR3, EIF4A1, EIF4A3, EIF5A, ELAPOR2, ELAVL3, ELL2, ELMO1, ELOVL2, EMD, EME1, EMP1, ENPP2, ENPP6, ENTPD7, EOLA1, EOLA2, EOMES, EPB41L4B, EPHA2, ERRFI1, ERVFRD-1, ERVMER34-1, ESM1, ESYT3, ETS2, ETV4, F2RL3, FABP6, FAM131A, FAM131B, FAM131C, FAM186B, FANCA, FAT2, FBXO32, FEN1, FGD4, FGF14, FGF7, FGF9, FGFR1, FGG, FKBP1A, FLNC, FLT1, FLT4, FLYWCH2, FMNL1, FMO5, FN1, FNIP2, FOS, FOSB, FOSL1, FOXO4, FOXP2, FREM2, FRK, FTH1, FUT1, FXYD1, FYCO1, FZD5, G0S2, GABRD, GADD45B, GALNT13, GALNT14, GAREM1, GARIN1A, GBP1, GBP2, GBP5, GBP7, GCH1, GCNA, GCOM1, GEM, GET4, GFAP, GFI1, GGCX, GINS4, GJB2, GJC2, GK, GLA, GLMP, GLS, GNAI1, GNAZ, GNL3, GNLY, GOT1, GPAM, GPM6A, GPR137C, GPR183, GPR4, GPRIN3, GPSM1, GRAMD1C, GRAMD4, GRB14, GRIA1, GRIK4, GRIN3B, GSKIP, GTSE1, GUK1, GXYLT2, GZF1, H2AC6, H2BC12, H4C14, H4C8, H4C9, HACD1, HAPLN2, HAPLN3, HBA1, HBA2, HBB, HBEGF, HDAC7, HES1, HES4, HFE, HILPDA, HLA-B, HLA-G, HMGCR, HMGCS1, HOMER1, HOOK2, HOXA5, HPD, HPN, HS6ST1, HS6ST3, HSFX3, HSFX4, HSH2D, HSPA6, HSPB7, HSPD1, HSPE1, HSPE1-MOB4, HTRA4, ICAM1, ID4, IDI1, IER2, IER3, IER5, IER5L, IFFO2, IFITM10, IFRD2, IGFBP3, IGSF6, IKZF3, IL15RA, IL17RB, IL18RAP, IL1B, IL21R, IL3RA, IL6, INHBA, INHBB, IPCEF1, IQCJ-SCHIP1, IQSEC3, IRF6, IRF7, ISG15, ISG20, ITGB3, ITIH2, ITIH4, ITK, ITPKA, IVNS1ABP, JAK1, JAK3, JUNB, JUND, KALRN, KAZN, KCNA2, KCNAB3, KCNE4, KCNJ14, KCNK5, KCNS1, KCNT1, KDF1, KDM6B, KIF21B, KIF26B, KIFC1, KLF13, KLF4, KLF6, KLHL29, KLK15, KLRC4-KLRK1, KLRD1, KLRK1, KRABD2, KREMEN1, KRT16, L1TD1, LAG3, LAMA4, LAYN, LCK, LDB3, LETM2, LFNG, LIF, LIME1, LIPH, LMAN1L, LMCD1, LMNB1, LOX, LOXL4, LRATD2, LRP8, LRRC2, LRRC39, LRRC43, LRRC70, LRRN4CL, LSMEM2, LSP1, LTB4R, LYPD3, LYPD5, LYZ, MAFF, MAMLD1, MAOA, MAOB, MAP6D1, MAPK4, MARVELD2, MAT2A, MBNL3, MBOAT1, MBOAT4, MBP, MC1R, MCAM, MCF2L, MEDAG, MEGF11, MEI1, METRNL, MEX3A, MFAP4, MFSD6, MGAM, MIDN, MITF, MLKL, MMP14, MMP17, MMP24, MMP9, MOB4, MPP3, MPZL2, MSL3B, MT1A, MT1E, MT1F, MT1G, MT1M, MT1X, MT2A, MTARC1, MTCL1, MTHFD1L, MVD, MVK, MYC, MYCT1, MYH14, MYH7, MYL2, MYL3, MYPN, MYZAP, NABP1, NAMPT, NANS, NAV1, NAV2, NCAM2, NCLN, NCS1, NDEL1, NDRG1, NDRG4, NEBL, NEDD9, NEGR1, NEK5, NFIL3, NFKBIA, NFKBID, NFKBIZ, NFYB, NGEF, NGF, NINJ2, NKAIN1, NKG7, NNMT, NOLC1, NOP2, NOS2, NPIPB11, NPIPB12, NPIPB13, NPIPB3, NPIPB4, NPIPB5, NPR3, NR4A1, NR4A2, NR4A3, NR5A2, NRARP, NRXN2, NRXN3, NSDHL, NT5C1B, NT5M, NTMT1, NTN4, NTSR2, NUP62CL, NUPR1, NXT1, OASL, ODC1, OLAH, OLFML2B, OLR1, ONECUT2, ORC1, ORM1, ORM2, OSM, OVGP1, P2RX7, P2RY11, PADI2, PAH, PALD1, PALM2AKAP2, PANK1, PANO1, PAQR8, PATJ, PATL2, PAX6, PCDH17, PCLAF, PCP2, PCP4, PCYT1B, PDE1B, PDE4B, PDGFB, PDLIM3, PDLIM4, PDPN, PDZK1IP1, PEG10, PELI1, PER1, PER2, PFDN2, PGAP1, PGAP4, PGGHG, PHC2, PHF10, PHYHIP, PIGA, PIM3, PIP4P1, PIR, PITPNM1, PITX1, PIWIL2, PKD1L2, PKIB, PKP1, PLA2G4C, PLA2G7, PLAUR, PLCH2, PLCL1, PLEKHA5, PLEKHG1, PLK2, PLK3, PLPP3, PLSCR1, PLXDC1, PLXDC2, PLXNA2, PMM2, PNCK, PNP, POFUT2, POLR1E, POMC, POSTN, PPAN, PPAN-P2RY11, PPFIA4, PPM1N, PPP1R15A, PPP2R2B, PPRC1, PRC1, PRDM1, PRELID1, PRKCA, PRMT9, PROK1, PRR16, PRSS16, PTGDR2, PTGIR, PTGS2, PTP4A1, PTPRD, PTX3, PXDC1, PYCR3, PYROXD2, PZP, RAB26, RAB29, RAB37, RAB3A, RAB42, RAD54L, RAN, RAPGEF5, RAPGEFL1, RASA3, RASAL3, RASD1, RASD2, RASGRF2, RASGRP1, RASGRP3, RASL10A, RASSF1, RASSF9, RBM3, RBP7, RCC1, REEP1, REG3G, RELN, RELT, RGCC, RGL1, RGS1, RGS16, RGS9, RHBDF2, RHOB, RHOH, RNF122, RNF126, ROBO4, RORC, RPL10, RPL13, RPL21, RPL22L1, RPL35, RPL36A, RPL39L, RPL9, RPS19, RPS7, RRM2, RRP12, RSPH14, RSPH4A, RTN2, RTN4R, RUNX1, RUNX3, RYR2, S100A16, SACK1D, SAMD15, SAMD9, SAT1, SBNO2, SCAND3, SCARB1, SCHIP1, SCML1, SCN1B, SDCBP2, SELE, SELENOK, SEMA3A, SEMA3B, SEMA3C, SEMA3F, SEMA6B, SERPINA3, SERPINB9, SERPINE1, SETBP1, SH2D4A, SH3TC1, SHB, SHC4, SHISA8, SHMT1, SIK1, SIPA1L2, SIX1, SIX4, SKA1, SLAMF6, SLC12A5, SLC12A8, SLC13A4, SLC13A5, SLC16A3, SLC16A7, SLC17A9, SLC18A2, SLC19A2, SLC20A1, SLC22A31, SLC25A19, SLC25A22, SLC25A25, SLC25A28, SLC25A33, SLC25A39, SLC26A1, SLC27A2, SLC2A3, SLC2A6, SLC30A3, SLC31A2, SLC40A1, SLC46A3, SLC49A3, SLC4A5, SLC60A1, SLC6A16, SLC7A5, SLPI, SMOX, SNAI1, SNAP25, SOCS1, SOCS3, SORCS1, SORT1, SOX17, SOX7, SPAG5, SPATA18, SPATA2L, SPECC1, SPESP1, SPHK1, SPINT1, SPMIP5, SPRY1, SPRY2, SPSB1, SPTLC3, SQLE, SQSTM1, SRL, SRM, SSC4D, SSTR3, STAB2, STARD4, STAT1, STC1, STC2, STK26, STX1B, STX4, STXBP2, SULT1E1, SULT2A1, SYCE2, SYCP2L, SYT12, SYT2, SYTL1, TAC1, TAF1D, TAFA5, TAMALIN, TCEAL2, TCERG1, TCIM, TEKT2, TES, TESK1, TEX14, TFAP2C, TFAP2E, TG, TGFB2, THAP2, THBD, THBS1, TIPARP, TJP2, TLR2, TM4SF1, TMC8, TMEM116, TMEM121B, TMEM140, TMEM150C, TMEM151B, TMEM184A, TMEM200A, TMEM200C, TMEM229A, TMEM233, TMEM45A, TMPRSS3, TMT1A, TMT1B, TMUB1, TNFAIP3, TNFRSF10D, TNFRSF6B, TNFSF10, TNFSF14, TNK1, TNNT3, TNXB, TOMM40, TP53AIP1, TP53INP2, TPH1, TPPP2, TPSG1, TPST2, TRAF3IP3, TRAF4, TREML1, TRIM17, TRIM36, TRIM54, TRIM67, TRIM9, TRIP13, TRMT9B, TRPM5, TSKU, TSPAN1, TSPAN15, TSPAN5, TTC16, TTC36, TTC9, TTC9B, TTK, TTYH1, TUBA8, TXK, TXLNB, TXNRD1, TYMS, UBE2QL1, UBE2S, UGT1A1, UGT1A10, UGT1A3, UGT1A4, UGT1A5, UGT1A6, UGT1A7, UGT1A8, UGT1A9, ULK4, UNC13A, UPP1, USP2, USP36, USP43, UTS2, VEGFA, VEGFC, VEGFD, VENTX, VPS37B, VWA5A, VWCE, WDR45B, WHR1, WIPF3, WNK3, WSCD2, WWC1, YBX3, YRDC, ZAP70, ZBED1, ZBTB16, ZBTB21, ZC3H12A, ZDBF2, ZDHHC11B, ZDHHC19, ZFAND5, ZFC3H1, ZFP36, ZNF141, ZNF26, ZNF331, ZNF367, ZNF385B, ZNF432, ZNF460, ZNF487, ZNF503, ZNF571, ZNF598, ZNF616, ZNF766, ZNF772

Column: mmc1.xlsx-marker_gene_list-Unnamed_1
Genes (30): ACTA2, CCN3, CD38, CD4, CD68, CHGA, CSF1R, CYB5A, CYP11A1, CYP11B1, CYP11B2, CYP17A1, CYP21A2, DACH1, EMCN, HSD3B2, LUM, MYH11, NCAM1, NR2F2, NR5A1, PDGFRA, PECAM1, RSPO3, S100A8, S100A9, SDC1, SULT2A1, TH, VSNL1

Column: mmc1.xlsx-scRNAseq_DEA_annotation-Supplementary_Table_7
Genes (548): A2M, AAAS, AADAC, ABCA5, ABCB4, ABCC3, ABHD2, ABLIM1, ABR, ACACB, ACADVL, ACTB, ADAM22, ADAMTS1, AEBP1, AGTR1, AHI1, AHNAK, AKAP7, AKR1B1, ALAD, ALKAL2, AMPD2, ANXA2, ANXA5, AOX1, APOC1, APOD, APOE, ARHGAP18, ARRDC3, AS3MT, ASB4, ASTN1, ATP10A, ATP1A1, ATP1B1, ATP2A3, ATP2B3, ATP9A, ATRNL1, AVPR1A, B2M, B4GALT1, B4GALT5, BAMBI, BAZ2B, BBS2, BEX1, BEX4, BGN, BIN1, BRAT1, BRI3, BRPF3, BRSK1, BST2, BTBD3, BTG2, BTG3, C11orf96, C1QA, C1QB, C1QC, C1R, C1S, C1orf21, C2CD2, C3, C7, C9orf72, CA2, CACNA1D, CACNA1H, CACNB2, CADM1, CADPS2, CALD1, CALN1, CAMK1, CAPS, CCDC141, CCDC170, CCN2, CCN3, CCNL2, CD14, CD163, CD46, CD55, CD68, CD74, CD83, CDH2, CDRT4, CEBPB, CEBPD, CEBPZ, CGNL1, CHCHD2, CHGB, CHPT1, CHRD, CIMIP2B, CITED4, CLIC4, CLRN1, CLU, CNN3, COBLL1, COL15A1, COL1A1, COL1A2, COL3A1, COL4A1, COL4A2, COL4A3, COL4A4, COL6A2, COPS7B, COX20, CPB1, CPE, CPEB4, CPNE1, CREBZF, CREG1, CREM, CRISPLD2, CSF1R, CSRP1, CST3, CTBP2, CTPS1, CTSA, CTSD, CXCL12, CXCR4, CYB561A3, CYB5B, CYB5R3, CYBB, CYBRD1, CYFIP2, CYP11A1, CYP11B1, CYP11B2, CYP17A1, CYP21A2, DAB2, DACH1, DCN, DCTD, DCUN1D4, DDIT4, DDR2, DDX5, DERL1, DHCR24, DIP2A, DLG1, DNAJB4, DNAJC12, DNM3, DOCK3, DPP10, DST, DUSP1, EBP, ECEL1, ECH1, ECI2, EEF1A2, EFEMP1, EGFL7, EGR1, EML6, EMP1, ENG, EPAS1, EPHX1, EPHX2, ERN1, ETFB, ETV1, ETV5, F11R, F13A1, FAM107B, FAM114A1, FAM13C, FAM222A, FARP1, FBLN1, FBLN5, FBN2, FBXO2, FCGRT, FDX1, FDXR, FGF12, FGL2, FHL2, FLNB, FLRT2, FN1, FNDC3A, FOS, FSTL1, FTH1, FTL, FUBP1, FUT8, FZD6, GADD45G, GASK1B, GBE1, GGT5, GJA1, GLUL, GNAI1, GPCPD1, GPRC5C, GPX3, GRAMD1B, GRB14, GRN, GSN, GSTA1, HDHD3, HIP1R, HOPX, HOXA5, HSD3B2, HSPA1B, HSPD1, HSPE1, HSPG2, HTR4, IBTK, IFI27, IFI30, IFI6, IFITM3, IGFBP4, IGFBP5, IGFBP6, IGFBP7, IKBKB, IL1R1, INMT, INPP5A, INSR, INTS3, INTS4, IQGAP2, IRS1, ITFG1, ITGA1, ITGA9, JUN, JUND, KAZN, KCNA4, KCNH3, KCNJ5, KCNK1, KCNK2, KCNK3, KCNMA1, KCNN2, KCNQ1, KHDRBS2, KIAA1549, KIF16B, KIF5C, KLF2, KLHDC8A, KLHDC8B, KLHL5, KLHL7, LAMB1, LAMP5, LAPTM5, LDHB, LDLR, LEF1, LENG8, LGALS1, LGALS3BP, LGMN, LIMCH1, LMBR1, LMOD1, LONRF2, LRP1, LRRC32, LRRC38, LRRC8D, LSP1, LSR, LTBP3, LTBP4, LUC7L, LUC7L3, LUM, LUZP1, LUZP2, LY6E, LYVE1, MAF, MAML1, MAML3, MAMSTR, MAOB, MAP3K5, MAPK10, MAPK4, MAPRE2, MC2R, MCF2L2, MCL1, MCOLN3, MCTP2, MED12L, MERTK, MFGE8, MGP, MGST1, MICU3, MLEC, MLXIPL, MMP2, MOB4, MRAS, MRC1, MS4A6A, MS4A7, MSI2, MSMO1, MT-ND3, MT3, MYEF2, MYOM1, NDUFA5, NETO2, NFATC4, NFIC, NFIL3, NID1, NLK, NPC2, NPNT, NPTX1, NPTX2, NR2F1, NR2F2, NR4A1, NR4A2, NR4A3, NR5A1, NRCAM, NTN4, NUPR1, OBSL1, OGT, OXR1, P3H2, PAM, PAPSS2, PATJ, PCP4, PDE2A, PDE8A, PDGFD, PDGFRA, PDGFRB, PDK4, PEG10, PEG3, PELO, PFN2, PGM5, PHF10, PHF20L1, PHKB, PHLDA1, PILRB, PITPNM1, PLCL2, PLD5, PLEKHO1, PLPP3, PLXND1, PNISR, POR, PPP2R1A, PRDX2, PRKD3, PRKG1, PROX1, PSAP, PSME4, PTGDS, PTGFRN, PTS, QPCT, RAB38, RAB3IP, RANBP3, RANBP9, RAPGEF4, RBM6, RBPMS, RDH11, RDX, REV1, RGL1, RGN, RGS5, RHBDD2, RHOB, RIMS2, RNASE1, RND3, RORA, S100A10, S100A6, SACS, SAMHD1, SAT1, SCD, SDC3, SEC23B, SELENOP, SEMA3B, SEMA3D, SEMA6A, SEPTIN4, SERINC5, SERPING1, SETD5, SGCE, SGK1, SH3YL1, SHH, SHOC1, SIAH2, SIGLEC11, SLC12A2, SLC12A4, SLC16A9, SLC23A2, SLC29A1, SLC37A2, SLC40A1, SLC47A1, SLC7A1, SLCO2B1, SLF2, SLIT2, SMS, SNAP25, SNTB1, SNX5, SOAT1, SPARC, SPARCL1, SPOCK1, SPRY1, SQSTM1, SRGN, ST6GALNAC5, STAB1, STIMATE, SUGP2, SULT2A1, SV2B, SYNE1, SYTL2, TAFA4, TAGLN, TAPT1, TBC1D4, TBX3, TCF4, TESK1, TEX2, TGFBR2, THBS1, TIMP2, TIMP3, TKFC, TLE1, TMEM200A, TMEM245, TMEM87B, TMEM8B, TMSB10, TMSB4X, TMT1A, TNFAIP2, TNFRSF1A, TNS2, TNXB, TOB1, TOMM34, TOMM7, TPM1, TPM2, TRIM45, TSPAN12, TSPAN13, TSPAN7, TSPOAP1, TSPYL2, TSTD1, TTC3, TTN, TTYH3, TXNIP, UGCG, USP34, USP35, USP53, VAT1, VAT1L, VCAN, VDR, VEGFA, VIM, VPREB3, VSIG4, VSNL1, VSTM4, VTN, WBP1L, WHRN, WNT4, WSB1, ZDHHC2, ZFP36, ZNF117, ZNF275, ZNF462, ZNF711, ZNF836, ZRANB1

Column: mmc1.xlsx-scRNAseq_DEA_annotation-Unnamed_5
Genes (398): A2M, AADAC, ABCA1, ABCB1, ABCC3, ABLIM1, ACAD11, ACADVL, ACTA2, ACTB, ADAMTS1, ADAP2, ADGRF5, ADGRV1, ADH1B, AEBP1, AHNAK, AKAP7, AKR1B1, ALAD, ALAS1, ALDH3A2, ANTXR1, AOX1, APOD, APOE, AQP1, ARHGEF40, ARRDC3, AS3MT, ASB4, ASPH, ATP2B4, ATRNL1, AVPR1A, B2M, BABAM2, BBLN, BGN, BMP1, BTG2, C11orf96, C1QA, C1QB, C1QC, C1R, C1S, C2CD2, C3, C7, CALD1, CAMK1, CAPN2, CCL14, CCN1, CCN2, CCN3, CCNL2, CD14, CD163, CD34, CD46, CD55, CD68, CD74, CD81, CDH2, CEBPD, CFD, CFH, CHGB, CIMIP2B, CIRBP, CLDN1, CLU, COBLL1, COL12A1, COL16A1, COL1A1, COL1A2, COL3A1, COL4A1, COL4A2, COL6A1, COL6A2, COL6A3, CPE, CPEB4, CPVL, CREBZF, CREM, CRISPLD2, CSDC2, CSF1R, CSRP1, CST3, CTNNAL1, CTSA, CTSB, CTSD, CTSS, CTSZ, CTTN, CXCL12, CYB561A3, CYB5B, CYBA, CYBB, CYP11A1, CYP11B1, CYP11B2, CYP17A1, CYP21A2, DCN, DDB1, DDX5, DENND2B, DEPP1, DHCR24, DKK3, DLG2, DLG5, DLK1, DNAI3, DNASE1L3, DNER, DST, DUSP1, ECE1, ECHDC2, EFEMP1, EGFL7, EGR1, EHBP1L1, ELN, EMP1, ENG, EPAS1, EPHX1, EPHX2, ERN1, F13A1, F3, FABP4, FADS2, FBLN1, FBLN5, FCER1G, FCGR3A, FCGRT, FDX1, FDXR, FGF12, FGFR2, FGL2, FN1, FOLR2, FOS, FOSB, FOSL2, FTH1, FTL, GASK1B, GGA2, GGT5, GJA1, GLUL, GNPTG, GNS, GOLM1, GPR34, GPX3, GRAMD1B, GRN, GSN, GSTA4, HCLS1, HDHD3, HGF, HSD3B2, HSPA6, HSPD1, HSPE1, ID1, ID3, IDH1, IFI30, IFITM10, IFITM3, IGFBP2, IGFBP4, IGFBP5, IGFBP6, IGFBP7, INMT, ITGA2, ITM2C, JUN, JUNB, KCNJ5, KCNK2, KCNK3, KCNQ1, KCTD12, KCTD3, KDM5D, KIAA1958, KIF16B, KLF2, LAMB2, LAPTM5, LGMN, LHFPL6, LIFR, LILRB5, LIMS2, LONRF2, LPAR6, LRP1, LRRC32, LSP1, LTBP4, LUC7L3, LUM, LYVE1, MAF, MAP3K15, MAP3K5, MAPK4, MARCKS, MAST4, MATN2, MCF2L2, MCL1, MCOLN3, MED25, MEIS1, MFGE8, MGP, MGST1, MICALL2, MLXIPL, MMP2, MPEG1, MRC1, MS4A4A, MS4A6A, MS4A7, MSI2, MT2A, MTFR1L, MXRA7, MYLK, NCAM1, NDRG2, NDRG4, NECAB3, NHSL3, NID1, NLK, NPDC1, NR2F1, NR2F2, NR5A1, NRCAM, NREP, NRP1, OLFML3, P3H2, PACSIN3, PAPSS2, PARM1, PBX3, PCCA, PDGFD, PDGFRA, PDGFRB, PEBP1, PECAM1, PEG10, PEG3, PGM5, PHACTR2, PHF10, PILRB, PLAGL1, PLAT, PLBD2, PLPP1, PLPP3, PLTP, PLVAP, PLXND1, PON2, POR, PPP1R9A, PRDX2, PRELP, PRKACA, PRLR, PRPS2, PTGDS, PTPRB, QPCT, RAPGEF4, RAPH1, RARRES2, RBBP7, RBP4, RDX, RGN, RGS5, RHOBTB3, RIMS2, RIPOR3, RMDN2, RNASE1, RORA, RSPO3, SAT1, SCARB1, SCD5, SCPEP1, SDC3, SELENOP, SEMA3B, SEMA6A, SERINC5, SERPINA5, SERPINF1, SERPING1, SGSH, SIGLEC1, SLC16A9, SLC23A2, SLC25A37, SLC29A1, SLC35F5, SLC37A2, SLC47A1, SLCO2B1, SNTB1, SOAT1, SOCS3, SORBS2, SPARCL1, SPI1, SPRY1, SPSB3, SQSTM1, SREBF1, SRGN, ST3GAL4, ST3GAL5, STAB1, STAR, STXBP5, SVEP1, TAGLN, TBC1D4, TBX3, TCEA3, TCN2, TGFBI, TGFBR2, THBS1, TIMP1, TIMP2, TIMP3, TINAGL1, TKFC, TM4SF1, TM7SF2, TMEM245, TMSB10, TNXB, TOB1, TPD52L1, TPM1, TUSC3, TYMP, TYROBP, UGCG, USP48, USP53, VCAM1, VCAN, VEPH1, VIM, VSIG4, VSTM4, VTN, WHRN, ZFP36, ZFP36L1, ZMYND8, ZNF117, ZRANB1

Column: mmc1.xlsx-scRNAseq_DEA_annotation-Unnamed_10
Genes (364): A2M, AACS, AADAC, ABCA1, ABCA5, ABCB1, ACAT1, ACAT2, ACLY, ACO1, ACSL4, ACSS2, ADAMTS1, ADGRV1, AEBP1, AGRP, AHNAK, AKR1B1, ALAD, ALDH2, ALDH3A2, ALPL, AMIGO2, AOX1, APOC1, APOD, APOE, APP, ARFGEF2, ARMCX2, AS3MT, ASPH, ATRNL1, AVPR1A, BABAM2, BEX3, BGN, BIN1, BRI3, BSG, BTG1, BTG2, C11orf96, C1QA, C1QB, C1QC, C1R, C7, CCDC47, CCDC69, CCN1, CCN2, CCN3, CD163, CD46, CD68, CD74, CDH2, CDKN1C, CEBPD, CERS2, CHCHD2, CHGB, CHP1, CHPT1, CIMIP2B, CLPTM1, CLU, COBLL1, COL15A1, COL1A1, COL1A2, COL3A1, COL4A1, COL4A2, COL6A1, COL6A2, COMT, CREBL2, CREG1, CRISPLD2, CSF1R, CSRP1, CTSA, CTSB, CTSD, CTSZ, CXCL12, CYB5A, CYB5R3, CYBB, CYP11A1, CYP11B1, CYP11B2, CYP17A1, CYP21A2, CYP51A1, DAB2, DCN, DDRGK1, DDX5, DECR1, DHCR24, DHCR7, DKK3, DLG5, DNER, DUSP1, EBP, ECE1, ECH1, EGFL7, EGR1, EHBP1L1, EID3, ELOVL5, EMP1, ENG, ENPP2, EPAS1, EPB41L1, EPHX1, ERG28, ERMP1, ETV5, EZR, F13A1, FADS1, FADS2, FASN, FBLN1, FBLN5, FCGRT, FDFT1, FDPS, FDX1, FGF12, FGL2, FLNB, FN1, FOS, FOSB, FOXO4, FSTL1, FSTL3, FTH1, GALNT2, GASK1B, GBP2, GJA1, GLUL, GNPTG, GNS, GOLM2, GPAM, GPX4, GRAMD1B, GRN, GSN, GSTA1, GSTA4, HADHB, HDHD3, HMGCR, HMGCS1, HSD17B11, HSD17B4, HSD3B2, HSPD1, HSPE1, HTATIP2, IDH1, IDI1, IER2, IFI6, IFITM3, IGFBP4, IGFBP5, IGFBP6, IGFBP7, IL1R1, INHA, INSIG1, ITGA1, ITGA9, JUN, JUNB, KCNJ5, KCNN2, KIAA0930, LAPTM5, LDLR, LENG8, LEPROTL1, LONP1, LRP1, LRRC58, LSS, LTBP3, LTBP4, LUC7L3, LUM, LY6E, LYVE1, MAP3K5, MAPK4, MBOAT7, MCFD2, MCL1, MCOLN1, MCOLN3, MFGE8, MGARP, MGP, MGST1, MIF, MIMS2, MLXIPL, MMAB, MMP2, MOB4, MRAP, MRC1, MS4A6A, MS4A7, MSI2, MSMO1, MT2A, MVD, MVK, MXRA7, MYL9, NDFIP1, NEU1, NFE2L1, NID1, NPC1, NPC2, NPDC1, NR0B1, NR2F1, NR2F2, NR4A1, NR4A2, NRP1, NSDHL, NSFL1C, NUPR1, OAZ1, OBSL1, PAH, PAPSS2, PDGFRA, PDGFRB, PDK1, PEG10, PEG3, PGRMC1, PLBD2, PLEKHA5, PLPP3, PLXND1, PNISR, PON2, POR, PORCN, PRDX3, PRKAR2B, PRKCA, PRLR, PRUNE2, PSAP, PSD3, PTGDS, QPCT, QPRT, RANBP10, RAP1GAP, RBBP7, RBM47, RDH11, RDX, REPS2, RETSAT, REXO2, RGN, RGS5, RHBDD2, RHOB, RHOBTB3, RIDA, RNASE1, RNF187, RTN4, S100A10, SARAF, SC5D, SCAP, SCARB1, SCCPDH, SCD, SCPEP1, SELENOP, SEMA3B, SERINC1, SERPINA5, SERPING1, SH3BP5, SLC16A9, SLC1A4, SLC23A2, SLC26A2, SLC3A2, SLC40A1, SLC47A1, SLC50A1, SLCO2B1, SLITRK4, SMIM14, SNCG, SOAT1, SOD1, SORBS2, SPARCL1, SPRY1, SPTSSA, SQLE, SQSTM1, SREBF2, SRGN, STAB1, STAR, STARD10, SULT2A1, SYAP1, TAGLN, TCEAL9, TFRC, TGFBR2, TGFBR3, THBS1, TIMP1, TIMP3, TKFC, TM7SF2, TMEM106B, TMEM97, TMT1A, TNXB, TOB1, TPM1, TPP1, TSPAN12, TXNRD1, UGCG, USP53, VAT1, VCAN, VIM, VSIG4, VTN, ZFP36, ZFP36L1, ZFP36L2

Column: mmc1.xlsx-scRNAseq_DEA_annotation-Unnamed_15
Genes (230): ABCA1, ABCA6, ABCA8, ABCB1, ABCC3, ABI3BP, ACADVL, ADAMTS1, ADGRV1, AEBP1, AHNAK, AKAP12, ALAS1, APOD, ATRNL1, AVPI1, BHLHE40, BOC, BTG2, C1QA, C1QB, C1QC, C1R, C1S, C7, CALD1, CCDC80, CCN1, CCN2, CCN3, CD14, CD163, CD248, CD34, CD46, CD55, CD68, CD74, CDH11, CDH2, CDH23, CEBPD, CFD, CFH, CHGB, CIMIP2B, COL12A1, COL14A1, COL16A1, COL1A1, COL1A2, COL3A1, COL6A1, COL6A2, COL6A3, COL8A1, CPE, CRISPLD2, CSF1R, CSRP1, CTSA, CTSB, CXCL12, CXCR4, CYBB, CYBRD1, CYP11B1, CYP11B2, CYP17A1, CYP21A2, DAB2, DCN, DDIT4, DHCR24, DHRS3, DKK3, DLG5, DLK1, DNER, DUSP1, ECE1, EFEMP1, EGFL7, EGR1, ELN, EMP1, ENG, ERN1, F3, FBLN1, FBLN2, FBN1, FDXR, FGFR1, FHL2, FIBIN, FMOD, FOS, FOSB, FSTL1, FZD1, GASK1B, GJA1, GLUL, GNS, GPX3, GRAMD1B, GSN, GSTA4, HDHD3, HSD3B2, ID1, IFI30, IFITM10, IFITM3, IGFBP2, IGFBP4, IGFBP5, IGFBP6, IGFBP7, INMT, ISLR, ITPKC, JUN, JUNB, JUND, KIAA1217, KLF2, KLF5, LGMN, LMNA, LONRF2, LRP1, LSP1, LTBP2, LTBP3, LTBP4, LYVE1, MCOLN3, MEGF6, MERTK, MFAP4, MFAP5, MFGE8, MGP, MLXIPL, MMP2, MOXD1, MRC1, MRC2, MS4A6A, MS4A7, MXRA8, MYLK, NLK, NNMT, NR2F1, NR2F2, NR4A1, NR5A1, NRCAM, OGN, OMD, PAPLN, PCOLCE, PDE5A, PEG3, PHF10, PHLDB1, PILRB, PKDCC, PODN, PON2, PRELP, PTGDS, PTGIS, QPCT, RNASE1, RORA, RSPO3, S100A6, SAT1, SCARB1, SCD, SCPEP1, SEMA6A, SERPINA5, SERPINF1, SERPING1, SETBP1, SFRP1, SFRP2, SFRP4, SLC16A9, SLC2A1, SLC37A2, SLC47A1, SMOC2, SNTB1, SOAT1, SOCS3, SOD3, SPOCK1, SPON2, SREBF1, STAB1, SVEP1, SYNPO2, TAGLN, TBC1D4, TBX3, TGFBR2, TIMP1, TIMP2, TIMP3, TM7SF2, TMTC1, TNXB, UACA, UAP1, UGCG, USP48, USP53, VIM, VSIG4, WHRN, ZEB2, ZFP36, ZFP36L1, ZNF117

Column: mmc1.xlsx-scRNAseq_DEA_annotation-Unnamed_20
Genes (535): A2M, AADAC, ABAT, ABCA1, ABCA8, ABCB1, ABCC3, ABLIM1, ACADVL, ACAP3, ACE, ACTN4, ADAMTS1, ADCYAP1R1, ADGRV1, AEBP1, AHNAK, AKAP6, AKR1B1, ALAD, ALAS1, ALCAM, ALDH1A1, ALDH2, ALDH3A2, AMPD2, ANK2, ANTXR1, ANXA2, AOX1, APLP1, APOC1, APOD, APOE, APP, ARC, ARHGAP36, ARHGEF40, ARRDC3, AS3MT, ASPH, ATP1A1, ATP1A3, ATP1B1, ATP6AP1, ATP6V1B2, ATP9A, ATRNL1, AVPR1A, B4GAT1, BABAM2, BBLN, BCAN, BEX1, BEX4, BGN, BHLHE40, BMP1, BSCL2, BST2, BTG2, C11orf96, C14orf132, C1QA, C1QB, C1QC, C1R, C1S, C2CD2, C3, CACNA1B, CACNA2D3, CADM1, CADM2, CADPS, CALD1, CALM2, CAPN2, CARTPT, CAT, CCDC69, CCN1, CCN2, CCN3, CCNL2, CCPG1, CCSER1, CD14, CD163, CD24, CD44, CD55, CD63, CD68, CD74, CDH18, CDS2, CEBPB, CEBPD, CELF3, CERS2, CFLAR, CHD5, CHGA, CHGB, CHRNA3, CHRNA7, CHST1, CIMIP2B, CLASP2, CLDN1, CLSTN1, CLSTN2, CLSTN3, CLU, CNN3, CNTN1, COBLL1, COL15A1, COL1A1, COL1A2, COL22A1, COL3A1, COL4A1, COL4A2, COL6A2, COMT, CPAMD8, CPE, CPLX2, CREM, CSF1R, CTNNAL1, CTSA, CTSB, CTSD, CXCL12, CXCR4, CYB561, CYB561A3, CYB5B, CYBB, CYBRD1, CYP11A1, CYP11B1, CYP11B2, CYP17A1, CYP21A2, DAB2, DBH, DCN, DDX24, DDX5, DENND2B, DHCR24, DHCR7, DKK3, DLG2, DLG5, DLK1, DPP6, DYNC1I1, EBP, ECE2, ECH1, EEF1A2, EEF2, EFS, EGFL7, EGFLAM, ELAVL4, ELOVL5, EML5, EMP1, ENG, ENO2, EPHX1, EZR, F13A1, FADS2, FAIM2, FAM171B, FBLN1, FBLN5, FBXO2, FCGRT, FDX1, FDXR, FGFR1, FGL2, FHOD3, FN1, FNDC3B, FOS, FOSL2, FRRS1L, FSTL1, FSTL5, FTH1, FXYD6, G0S2, GABRB3, GALNT13, GASK1B, GATA2, GCGR, GDAP1, GDI1, GJA1, GLUL, GNAO1, GNB5, GNG4, GNS, GPR155, GPRASP1, GRAMD1B, GRHPR, GRIK1, GRIK2, GSE1, GSTA1, GSTA4, HADHB, HAND2, HDAC9, HDHD3, HSD3B2, HSPA1B, HSPB1, HSPB6, HSPD1, HSPE1, HSPG2, HTATSF1, HTRA1, HYOU1, IDH1, IDS, IFI30, IFI6, IFITM10, IFITM3, IGFBP4, IGFBP5, IGFBP6, IGFBP7, IGSF1, IKBKB, INPP5F, INSM1, IQSEC1, ITGA1, ITGA9, ITM2C, JPH4, KCNK3, KCNMA1, KCNQ1, KCNQ2, KCTD3, KDM5D, KHDRBS3, KIF1A, KIF5C, KIFAP3, KLF2, L1CAM, LAMB2, LDLR, LGALS1, LGALS3BP, LGMN, LMNA, LRRC4B, LSP1, LTBP4, LUM, LXN, LYVE1, MAB21L1, MAF, MAGED2, MAN1A1, MAP1B, MAP2, MAPT, MAT2A, MCL1, MCOLN3, MFGE8, MGP, MGST1, MICALL2, MLLT11, MLXIPL, MMP2, MRC1, MS4A6A, MS4A7, MT2A, MYL6, MYL9, NALCN, NCAM1, NCAM2, NDRG2, NDRG4, NEBL, NEFM, NELL2, NID1, NLK, NNAT, NPC2, NPDC1, NPTN, NR2F1, NR2F2, NR4A1, NR5A1, NSG1, NSG2, NT5DC2, NTRK1, NUCB2, NUPR1, OAF, OGDHL, OGT, OLFM1, P4HA2, PAM, PAMR1, PAPSS2, PARM1, PCDH1, PCLO, PCP4, PCSK1, PCSK1N, PCSK2, PDGFD, PDK4, PEBP1, PEG10, PENK, PHACTR2, PHF10, PHOX2A, PKD1, PLAGL1, PLBD2, PLCB4, PLD3, PLEKHO1, PLPP3, PLTP, PLXDC2, PLXNA4, PLXND1, PNMA2, PNMT, PON2, POR, PPFIA2, PPIF, PPP1R1B, PRKACB, PRKAR2B, PRNP, PRUNE2, PTPRN, PTPRN2, QDPR, QKI, QPCT, RAB3C, RAB6B, RAMP1, RAP1GAP2, RARRES2, RBBP7, RDX, RELN, RET, RGN, RGS4, RGS5, RHOB, RHOBTB3, RIMBP2, RNASE1, RORA, RTN1, RTN3, RUNDC3A, RUSC1, S100A10, SAMD11, SAT1, SCARB1, SCD, SCD5, SCG2, SCG3, SCG5, SCN3B, SCPEP1, SCRN1, SDC2, SDC3, SEC14L1, SELENOM, SELENOP, SELENOW, SEMA3B, SEPTIN4, SEPTIN5, SERINC1, SERINC5, SERPINA5, SEZ6L, SEZ6L2, SFRP1, SFRP5, SGK1, SH3BP5, SHC1, SLC16A9, SLC18A1, SLC18A2, SLC22A17, SLC23A2, SLC24A2, SLC25A37, SLC31A1, SLC35F5, SLC37A2, SLC38A2, SLC40A1, SLC47A1, SLC6A17, SLC6A2, SLCO2B1, SLIT3, SMOC1, SNAP25, SNTB1, SOAT1, SORL1, SPARC, SPARCL1, SPINT2, SPOCK1, SPOCK3, SPRY1, SPSB3, SPTBN1, SPTSSA, SQSTM1, SREBF1, SRGN, SSR2, SST, ST3GAL5, STAB1, STAR, STMN2, STXBP1, SULT2A1, SYP, SYT1, SYT11, SYT4, SYT5, TAGLN, TAGLN3, TAX1BP3, TBC1D4, TBX3, TCEAL2, TERF2IP, TFAP2B, TGFBR2, TH, THBS1, TIAM1, TIMP1, TIMP2, TIMP3, TKFC, TLX2, TM7SF2, TMEM130, TMEM179, TMEM50A, TMEM59, TMEM63C, TMOD1, TMSB4X, TMX4, TNFAIP2, TNFRSF1A, TNR, TNXB, TPD52L1, TPM2, TSPAN3, TSPAN7, TSPYL2, TTC8, TUB, TXNIP, UCHL1, UGCG, UNC5A, UNC5B, UNC80, USP11, VAMP2, VASH1, VAT1L, VCAM1, VIM, VSIG4, VSTM2A, VWA5B2, WHRN, ZEB2, ZFP36, ZFP36L1, ZFP36L2, ZNF117, ZNF483

Column: mmc1.xlsx-scRNAseq_DEA_annotation-Unnamed_25
Genes (413): A2M, ABCA1, ABCA8, ABCB1, ABCC3, ABCG2, ACADVL, ACKR1, ADAM15, ADAMTS1, ADAMTS9, ADCY4, ADGRF5, ADGRL4, ADGRV1, ADIRF, AEBP1, AFAP1L1, AKR1B1, ALAS1, ALDH3A2, ANXA2, AOX1, APOE, APOL3, APOLD1, APP, AQP1, ARAP3, ARGLU1, ARHGAP23, ARHGAP29, ARHGEF15, AS3MT, ASAP2, ASPH, ATRNL1, AVPR1A, BCAM, BCAR1, BHLHE40, BMP6, C1QA, C1QB, C1QC, C1R, C1S, C2CD2, C3, CALCRL, CAV1, CAVIN2, CCL14, CCM2L, CCN3, CD14, CD163, CD34, CD46, CD55, CD68, CD9, CD93, CDH2, CDH5, CEACAM1, CEBPB, CHGB, CIMIP2B, CLDN1, CLDN5, CLEC14A, CLIC4, CLU, CNN3, COBLL1, COL1A1, COL1A2, COL4A1, COL4A2, COL8A1, CREM, CRHBP, CRIM1, CRIP2, CSF1R, CST3, CTNNAL1, CTNND1, CTSA, CTSB, CTSD, CX3CL1, CXCL2, CXCR4, CYB5B, CYBB, CYP11A1, CYP11B1, CYP11B2, CYP17A1, CYP21A2, CYP26B1, DAB2, DCHS1, DCN, DHCR24, DHRS3, DIPK1B, DIPK2B, DLC1, DLG5, DLK1, DLL1, DLL4, DNASE1L3, DNER, DOCK4, DOCK6, DOCK9, DUSP1, DUSP5, DYSF, ECSCR, EFNA1, EFNB1, EFNB2, EGFL7, EGR1, ELK3, EMCN, EMP1, ENG, EPAS1, EPHB4, EPHX1, ERN1, ESAM, ETS1, ETS2, EXOC3L2, F8, FADS2, FAM167B, FBLN1, FCN2, FCN3, FDX1, FDXR, FGD5, FLRT2, FLT1, FLT4, FN1, FOS, FOSB, FTH1, FTL, FXYD6, FZD4, GABBR1, GALNT15, GAS6, GJA4, GLUL, GNG11, GNS, GPM6A, GRAMD1B, GRB10, GSN, GSTA1, GSTA4, HDAC7, HDHD3, HECW2, HEG1, HES1, HIPK2, HSD3B2, HSPA1B, HSPB1, HSPD1, HSPG2, HYAL2, ICAM2, ID1, ID3, IDH1, IER2, IFI27, IFI30, IFI44, IFI44L, IFITM10, IFITM3, IGFBP4, IGFBP5, IGFBP7, IL33, INF2, IRS2, IRX3, ITGA5, ITGA9, ITM2A, ITPRIP, IVNS1ABP, JUN, JUNB, JUND, JUP, KALRN, KANK3, KCNK3, KDR, KLF2, KLF4, LAMA4, LDB2, LGALS3BP, LGMN, LIFR, LIMS2, LMO2, LONRF2, LRATD2, LRP1, LRRC32, LSP1, LUM, MAP3K5, MARCKS, MARCKSL1, MAT2A, MCF2L, MCL1, MCOLN3, MEIS1, MEIS2, MERTK, MGST1, MLXIPL, MMRN1, MMRN2, MS4A6A, MS4A7, MSI2, MT2A, MXRA7, MYC, MYCT1, MYL9, MYO15B, NAV1, NCOA7, NEDD9, NFIB, NFKBIZ, NHERF2, NOL4L, NOSTRIN, NOTCH1, NOVA2, NPDC1, NPR1, NR2F2, NR5A1, NRCAM, NRP2, PALM2AKAP2, PAPSS2, PCDH1, PCDH12, PCDH17, PDE2A, PEBP1, PECAM1, PEG3, PHF10, PIK3C2B, PIK3R3, PLAGL1, PLAT, PLBD2, PLD3, PLK2, PLPP1, PLPP3, PLTP, PLVAP, PLXND1, PODXL, POR, PPFIBP1, PPM1F, PRCP, PRDX2, PREX2, PRSS23, PSAP, PTGIS, PTPRB, PTPRM, PTPRS, PXN, QPCT, RAMP2, RAMP3, RAPGEF5, RASIP1, RBP5, RGCC, RGN, RGS2, RGS3, RHOBTB3, RHOC, RNF138, ROBO4, RORA, S100A16, S1PR1, SAT1, SCARB1, SCARF1, SCD, SCPEP1, SDC3, SEC14L1, SELENON, SELENOP, SELP, SEMA3B, SEMA3F, SEMA4C, SERPINA5, SERPINB6, SERPINH1, SGK1, SH2D3C, SHANK3, SHC1, SHE, SLC16A9, SLC23A2, SLC35F5, SLC37A2, SLC40A1, SLC44A2, SLC47A1, SLCO2A1, SMTN, SNRK, SNTB1, SOAT1, SOCS3, SORBS2, SOX18, SPARC, SPARCL1, SPRY1, SQSTM1, SREBF1, ST3GAL5, ST6GAL1, ST6GALNAC3, STAB1, STAR, STOM, SULF2, SULT2A1, SUN1, SYNE2, TAMALIN, TAOK2, TBC1D4, TBX3, TCIM, TEK, TFPI, TGFBR2, TGM2, THBD, TIE1, TIMP3, TINAGL1, TJP1, TM4SF1, TM4SF18, TM7SF2, TMEM204, TMEM255B, TMSB10, TNFSF10, TNS2, TOB1, TPM4, TPP1, UACA, UGCG, VEGFC, VIM, VSIG4, VWA1, VWF, WARS1, WHRN, WSB1, XAF1, ZEB2, ZFP36, ZNF521
